Paper: PMC13749132
Gene lists read by software from the paper's tables and supplementary files (Rummagene). Names were converted to human gene symbols, whatever the organism studied; row order is not kept.

Column: v1.xml-Table_1-eQTL_Gene_s
Genes (8): IGF2BP2, NKX6-3, ABCB9, ACSL1, PDE8B, C2CD4B, CAMK1D, ACMSD

Column: v1.xml-Table_3-Gene_symbol
Genes (6): TMEM72, PSMB2, SLC13A2, SAT1, KRAS, EGFR
